Paper: PMC7952178
Gene lists read by software from the paper's tables and supplementary files (Rummagene). Names were converted to human gene symbols, whatever the organism studied; row order is not kept.

Column: DM2021-9508702.nxml--Cancer_type
Caption: The basic characteristics of each article are summarized in **Table 1**  Main characteristics of the eligible studiesOCOSCCRCGCCCAESCCPCBCHCCGBCNSCLC
Genes (6): BGLAP, FBN2, GC, HYCC1, LSS, PC
